Source: Rummagene, which extracts columns of genes from supplementary tables. Genes are given as human symbols even where the study used another organism, and not in the table's order.

Genes (12): SREBF1 ACACA SREBF2 SCD HMGCR ACLY PCSK9 ACACB FAS HMGCS1 LDLR PNPLA3
Column: JOIM-297-47-s001.docx-0-Target

Paper: PMC11636427
